Paper: PMC4328031
Source: Rummagene, which extracts columns of genes from supplementary tables. Genes are given as human symbols even where the study used another organism, and not in the table's order.

Column: v1.xml-Table_3-Gene
Genes (6): TBXT VDR APOE IL7R IL2RA MBP
